Paper: PMC3764193
Source: Rummagene, which extracts columns of genes from supplementary tables. Genes are given as human symbols even where the study used another organism, and not in the table's order.

Column: pgen.1003769.s013.pdf-1-RAD53
Caption: Zeta Probe membrane (Bio-Rad). Probes for northern analysis were amplified using specific primer sets (**Table S4**)  Primers used to amplify probes for northern blot analysis.(PDF)  Click here for additional data file
Genes (6): ERCC1 MRE11 RAD1 RAD17 RAD50 XPC
